Gene lists read by software from the paper's tables and supplementary files (Rummagene). Names were converted to human gene symbols, whatever the organism studied; row order is not kept.

Genes (39): AIMP1, ALKBH1, CARS1, CDK5RAP1, CLP1, CTU1, CTU2, DARS1, DARS2, DDX1, DTD1, DTD2, DUS1L, DUS3L, EARS2, ELP2, ELP4, ELP6, EPRS1, EXOSC2, EXOSC3, EXOSC7, EXOSC9, FARS2, FARSA, FARSB, FTSJ1, GATC, GRSF1, GTPBP3, HSD17B10, IARS1, IARS2, KARS1, LAGE3, LARS1, LARS2, LCMT2, LSM6
Column: CTM2-14-e1680-s001.docx-0-ADAT1

Genes (38): METTL1, METTL6, MOCS3, NARS1, NAT10, NSUN3, NSUN4, POLR3K, POP1, POP4, POP7, PUS1, PUS3, PUS7, PUS7L, PUSL1, QRSL1, RARS1, RPP14, RPP21, RPP40, RPUSD1, RPUSD4, SARS2, SSB, TARBP1, TARS1, THG1L, THUMPD1, THUMPD3, TPRKB, TRIT1, TRMT1, TRMT10A, TRMT10C, TRMT112, TRMT44, TYW2
Column: CTM2-14-e1680-s001.docx-0-MARS2

Genes (14): TRMT6, TRMT61A, TRNT1, TRPT1, TRUB2, TSEN15, TSEN2, TSEN34, TSEN54, TYW5, URM1, VARS1, WDR4, YARS2
Column: CTM2-14-e1680-s001.docx-0-TRMT5

Genes (8): GOT1, GOT2, MDH1, MDH2, SLC25A12, SLC25A13, SLC25A18, SLC25A22
Column: CTM2-14-e1680-s001.docx-1-MAS_protein

Genes (47): ALDH18A1, C6orf58, LDHB, LMNA, LMNB2, MAP4, MATR3, MCM4, MDH2, MTAP, MTPN, MYH9, MYL6, NACA, NASP, NOLC1, NPM1, NUDT5, OAT, P4HB, PA2G4, PABPC1, PARK7, PCBP1, PCBP2, PCNA, PDIA3, PDIA4, PDIA6, PEBP1, PGAM1, PGK1, PHB1, PHB2, PLIN3, PMPCB, PPIA, PPIB, PPIF, PPP1CA, PPP1CB, PPP1R3A, PRDX2, PRDX3, PRDX5, PRDX6, PRPS2
Column: CTM2-14-e1680-s001.docx-2-KPYM

Paper: PMC11106511
